Source: Rummagene, which extracts columns of genes from supplementary tables. Genes are given as human symbols even where the study used another organism, and not in the table's order.

Genes (224): ACTB, ACTG1, ACTN1, ACTN4, AGER, AKR1B1, AKT1, AKT2, APOE, AQP9, ARPIN, ATG7, AZU1, C3, C3AR1, C5, C5AR1, CAMP, CARD11, CASP1, CASP3, CASP4, CAT, CCDC25, CCL2, CCL3, CCL4, CCL5, CD177, CD274, CD44, CEBPB, CFTR, CLCN3, CLCN4, CLCN5, CLEC4E, CLEC6A, CLEC7A, CR1, CSF2, CSF3, CTSC, CTSG, CXCL1, CXCL2, CXCL8, CXCR1, CXCR2, CXCR4, CYBA, CYBB, DDIT4, DEFA3, DNAJB1, DNASE1, ECM1, ELANE, ELN, ENO1, ENTPD4, EPHB2, F2RL2, F3, FBN1, FCAR, FCGR1A, FCGR2A, FCGR2B, FCGR3A, FCGR3B, FGA, FGB, FGG, FGL2, FN1, FPR1, FPR2, FPR3, GFI1, GP1BA, GPBAR1, GSDMD, H2AX, H3-4, HAT1, HDAC1, HDAC10, HDAC11, HDAC3, HDAC4, HDAC5, HDAC6, HDAC7, HDAC8, HDAC9, HIF1A, HMGB1, HMOX1, HRG, ICAM1, IGH, IL10, IL12A, IL17A, IL1A, IL1B, IL1RN, IL33, IL33R, IL36RN, IL5, IL6, ILK, IRAK4, IRF1, ITGA2B, ITGAL, ITGAM, ITGB1, ITGB2, ITGB3, JAK2, KCNN3, KLF2, KRT10, LCP1, LDLR, LPAR3, LTF, LYZ, MAP2K1, MAP2K2, MAP3K7, MAPK1, MAPK14, MAPK3, MAPK7, MCOLN3, MFN1, MFN2, MMP2, MMP9, MNDA, MPO, MTOR, MYD88, MYH9, NCF1, NCF2, NCF4, NFE2L2, NFIL3, NFKB1, NFKBIA, NLRP3, NOS2, NOX4, OPA1, ORAI1, P2RX1, PADI4, PARVB, PECAM1, PF4, PIK3CA, PIK3R1, PIK3R2, PIK3R3, PKM, PLCG1, PLCG2, PPIF, PRKCA, PRKCB, PRKCD, PRKCG, PROCR, PRTN3, PTAFR, PTGS2, RAC1, RAC2, RAF1, RELA, RIPK1, RIPK3, S100A12, S100A8, S100A9, S1PR2, SELE, SELP, SELPLG, SGK1, SIGLEC14, SIGLEC9, SLC25A31, SLC25A4, SLC25A5, SLC25A6, SOCS3, SPP1, SRC, STAT3, SUCNR1, SYK, TGFB1, TICAM1, TIMP1, TKT, TLR2, TLR4, TLR7, TLR8, TLR9, TNC, TNF, TNFAIP3, VDAC1, VDAC2, VDAC3, VWF, WASL
Column: 41598_2023_47824_MOESM1_ESM.docx-0-HGNC_symbol
Caption: flow chart for this study. NRGs for ssGSEA analysis are listed in Supplementary Table **S1**  Supplementary Tables

Paper: PMC10682410
